Paper: PMC4278343
Gene lists read by software from the paper's tables and supplementary files (Rummagene). Names were converted to human gene symbols, whatever the organism studied; row order is not kept.

Column: 40364_2014_Article_25.nxml--Unnamed_0
Caption: cases and the core with the highest number of methylated markers for controls (Table **2**)  Sensitivities and specificities for individual markers and combination of markersMarkerCYBAHOXB5RASSF1SOCS3GRASPHAPLN3SLC16A5HOXD9ARHGEF10KLK10GSTP1RASSF5MOXD1RARBGPX7bAPCGFRA2LOXL2NEUROG3PTGS2ADCY4CXCL14HEMK1KIFC23 of 244 of 245 of 246 of 247 of 248 of 249 of 2410 of 2411 of 2412 of 2413 of 2414 of 2415 of 2416 of 2417 of 2418 of 2419 of 2420 of 24
Genes (23): RASSF1, NEUROG3, CYBA, LOXL2, ADCY4, GFRA2, KIFC2, HAPLN3, RARB, MOXD1, TAMALIN, KLK10, APC, SOCS3, SLC16A5, GSTP1, HEMK1, PTGS2, HOXB5, HOXD9, CXCL14, ARHGEF10, RASSF5
